Paper: PMC12193643
Source: Rummagene, which extracts columns of genes from supplementary tables. Genes are given as human symbols even where the study used another organism, and not in the table's order.

Column: ijms-26-05541.nxml-Table_15-Gene
Genes (5): PLD3, ACE, BIN1, ABCA7, TREM2
